Paper: PMC12116960
Source: Rummagene, which extracts columns of genes from supplementary tables. Genes are given as human symbols even where the study used another organism, and not in the table's order.

Column: 10875_2025_1892_MOESM3_ESM.xlsx-Table_S2_CHSG_panel-Table_S2_COVID-19_Human_Susceptibility_Gene_Panel_A_All_genes_included_B_Isolated_SNPs_included
Genes (60): ACE2, AHSG, ALOXE3, BRF2, C6orf15, CARD9, CAT, CCHCR1, CCL2, CCL5, CCR1, CCR2, CCR3, CCR5, CCR9, CD14, CD209, CD27, CD70, CFTR, CHUK, CIB1, CXCR4, CXCR6, CYBB, DBR1, DES, DNAH7, DOCK2, DPP9, ELF5, ERAP2, FBRSL1, FCGR2A, FCGR3A, FOXP4, FURIN, FUT2, FYCO1, GATA2, ICAM3, IFIH1, IFITM3, IFNAR1, IFNAR2, IFNG, IFNGR1, IFNGR2, IFT38, IKBKG, IL10RA, IL10RB, IL12B, IL12RB1, IL12RB2, IL17F, IL17RA, IL17RC, IL18BP, IL23R

Column: 10875_2025_1892_MOESM3_ESM.xlsx-Table_S2_CHSG_panel-Unnamed_1
Genes (60): CGAS, IRAK1, IRAK4, IRF1, IRF2, IRF3, IRF4, IRF5, IRF7, IRF8, IRF9, ISG15, ITK, JAK1, LZTFL1, MAPT, MARK1, MBL2, MUC5B, MX1, MYD88, NAPSA, NLRP1, NLRP3, NOS2, NR1H2, OAS1, OAS2, OAS3, OBP2B, PIGN, POLR3A, POLR3C, POLR3F, PPP1R15A, PSORS1C1, RORC, RSAD2, SCAMP3, SFTPD, SH2D1A, SLC22A31, SLC6A20, SOCS1, SPEG, SPP1, SPPL2A, STAT1, STAT2, STXBP5, TAC4, TBK1, TCF19, THBS3, TICAM1, TLR2, TLR3, TLR4, TLR7, TLR8

Column: 10875_2025_1892_MOESM3_ESM.xlsx-Table_S2_CHSG_panel-Unnamed_2
Genes (15): STING1, TLR9, TMC6, TMC8, TMEM181, TMEM65, TMPRSS2, TOMM7, TRAF3, TRAF6, TYK2, UNC93B1, WSB1, XCR1, XIAP

Column: 10875_2025_1892_MOESM3_ESM.xlsx-Table_S2_CHSG_panel-Unnamed_3
Genes (26): ABO, ACE2, APOE, CCHCR1, CXCR6, DPP9, FBRSL1, FOXP4, IFNAR2, LZTFL1, MUC5B, NOTCH4, OAS3, OBP2B, PPP1R15A, PSORS1C1, SCAMP3, SELP, SFTPD, SLC22A31, SLC6A20, TAC4, THBS3, TMEM65, TYK2, VSTM2A
